Paper: PMC3694178
Source: Rummagene, which extracts columns of genes from supplementary tables. Genes are given as human symbols even where the study used another organism, and not in the table's order.

Column: v1.xml-Table_1-Gene_symbol
Genes (9): CACNA1D CEACAM16 DIABLO DNMT1 GIPC3 HARS2 ILDR1 MSRB3 SMPX

Column: v1.xml-Table_1-Locus
Genes (5): DIABLO ILDR1 MSRB3 MYH14 SMPX
